Source: Rummagene, which extracts columns of genes from supplementary tables. Genes are given as human symbols even where the study used another organism, and not in the table's order.

Genes (9): SOX5, PTPRE, PARP14, RUNX2, CHST2, ZNF697, SH3BP2, SHC2, MTHFSD
Column: 12967_2015_Article_466.nxml--Unnamed_0
Caption: qrt-PCR and microarray gene expression profiling. Expression of genes involved in developmental programs including Sox**2**  Significantly altered genes in AI OS cells compared to adherent OS cellsGene nameCCBE1MGLLCTGFABI3BPANXA1DDAH1CRIM1TRNP1KRT7FHL2

Genes (10): CRIM1, FHL2, ANXA1, CCBE1, MGLL, DDAH1, CCN2, TRNP1, KRT7, ABI3BP
Column: 12967_2015_Article_466.nxml--Unnamed_2

Genes (110): KCTD6, VANGL1, STK38, MAP2K3, CCDC80, MYOF, NPHP1, GNAQ, CALM3, ABHD12, SGK3, TPM3, PRKAG2, SMUG1, YIPF5, RTL8C, ANXA1, ERLEC1, ADAMTS5, ANO10, TPGS2, MRPL33, PMM1, TFG, GLT8D1, WDR38, TGOLN2, STK17B, AXL, RALB, PEA15, STMP1, CCN1, MEAK7, EMSY, FMN2, ZDHHC3, SPTBN1, DNAJC10, DCDC2, TLE4, CDC42EP2, FSTL1, UBE3C, HCCS, RAB5A, VPS4A, ARL2BP, MCFD2, NIPAL3, LARP6, TPM1, EIF1, DUSP1, PIGK, CMPK1, MARVELD1, RTN4, ITGB1BP1, ATP2B4, UBE3B, NICOL1, EPRS1, MYL12B, COPZ2, NOS1, RRAS2, STX12, SAMM50, CHLSN, C6orf89, PTRH1, RBMS3, RDH5, PTPRF, RHOA, STUB1, GALNT2, OAZ1, STK3, POP4, ATP13A2, SGMS2, RCN2, MGLL, TTC27, PPP1R12A, MRPS14, RELCH, TMEM245, ADAMTS1, CCNYL1, REXO2, AKT3, MBTPS2, CALU, ELP4, BPNT2, POLR2L, BAG4, LOX, CALM2, ANXA2, GTF2H5, ENDOD1, CKAP4, MOB4, ANAPC13, AGPAT3, ADAM9
Column: 12967_2015_466_MOESM2_ESM.xlsx-Sheet1-Unnamed_2

Genes (111): EFNA5, SLC5A3, FAM194C, ZNF326, ENOSF1, EHMT1, MIER3, CCDC57, GCOM1, STARD9, LUC7L, KANSL1L, KMT5B, MED17, RBM4B, CTBP1, DOCK4, WDR59, FMNL3, MED13, NAA40, TM9SF1, SH3BP2, CREM, SEMA4C, HTR7, DYNC2I1, MCTP2, MC1R, FRAT2, NPL, TRIL, NCOR2, WIPF1, PPP2R2A, CES3, GPR17, DCUN1D5, SMOX, SEMA6A, CELF2, ZFYVE16, PBRM1, ELF1, KANSL1, ITFG2, RASAL2, THEMIS2, ZCCHC2, ATM, FAM135A, QKI, CWF19L2, FOXO3, MMP25, C1GALT1C1, RNMT, RUNX2, HNRNPU, COL18A1, ETV1, SMC5, SCGB3A1, EDNRA, PRPF40A, ECSIT, PHETA1, ZRSR2, TMEM65, CDK17, KDM4B, RFX7, PHLDA1, ACTR5, WDR33, EPC1, TSHZ3, MCOLN3, ZSCAN25, SS18L1, COX7B, INO80D, PRDM2, HDAC2, RNF125, PPTC7, MEX3A, WAC, PCGF2, ATAD2B, KDM5A, ZNF24, SLTM, PCDHB3, PROC, MRPS30, SULT1A1, INTS11, THOC2, EPM2AIP1, NPAS3, MGA, SPECC1, MAP3K4, PDS5B, ZNF79, POLM, ZNF10, CAND1, SPIDR, KDM6B
Column: 12967_2015_466_MOESM2_ESM.xlsx-Sheet1-Unnamed_7

Paper: PMC4419490
